Source: Rummagene, which extracts columns of genes from supplementary tables. Genes are given as human symbols even where the study used another organism, and not in the table's order.

Genes (103): ADAM12 ANLN ASPM AURKA BCL2A1 BGN BRIP1 BUB1 BUB1B CCNA2 CCNB1 CDC20 CDC6 CDH1 CDH11 CDK1 CDKN2A CDKN2C CDKN3 CENPF CKS2 COL11A1 COL1A1 COL1A2 CSNK2A1 CST6 CTHRC1 CXCL10 DICER1 DIO2 DOP1B E2F1 ECT2 ENC1 EPO EZH2 FEN1 FGFR3 FN1 FOS FOXA1 FOXM1 GATA3 H3C2 HAPLN1 HMGCR IFI30 IGFBP2 ITGB4 KIF14 KNL1 LEF1 MAD2L1 MAPK13 MAPK9 MAX MCM2 MMP11 MMP9 MSI2 MYB MYBL1 NAT1 NSD2 OGN PCNA PIK3CA PITX1 PLAUR PRLR PSIP1 PTTG1 RARRES1 RASA1 RET RGS1 RUNX2 S100A7 S100A9 S100P SDC1 SIX1 SLC16A1 SLC16A3 SLC38A1 SLC39A6 SLC44A4 SMARCA4 SOX11 SPP1 TACC3 TFAP2A TGFBR2 THBS1 TIMP3 TK1 TOP2A TPD52 TSPAN1 UBE2C VAV3 VCAN VEGFA
Column: mmc5.xlsx-GC-Supplementary_Table_4_Calculated_GC_content_percentage_of_all_genes_for_five_gene_sets; mmc3.xlsx-Gene_sets-Unnamed_1

Genes (41): AIM2 CDH1 CDH11 CDKN2A CDKN2C CHEK1 CNTNAP2 CST6 CUL2 CXCL10 DICER1 DSP DUSP5 E2F1 ECT2 ESRP1 EZH2 FOXA1 GJB2 GPRC5A GREM1 ISG15 ITGB1 MAPK9 MAX PHLDA2 PLA2G7 RIGI RUNX2 S100A2 SFN SFRP1 SMARCA4 SOX11 STAT1 TFAP2A TGFBR2 THBS1 TIMP3 TNFRSF12A VEGFA
Column: mmc5.xlsx-GC-Unnamed_2; mmc3.xlsx-Gene_sets-Unnamed_2

Genes (77): ACTR2 ATP6V1A AURKA AURKB BIRC5 CA12 CCL5 CCNA2 CCR5 CDCA3 CDK1 CDKN2A CHEK1 CKMT1A COL1A1 COMP CSNK2A1 CTSS CXCL10 CXCR4 EZH2 FGFR3 FPR3 GCH1 GJB2 GLUL GLYATL1 HMGCR HMOX1 HSD17B6 ISG15 ITGB1 KDM5B KIF11 KIF2C KYNU LYZ MAPK13 MAPK9 MAPT MMP1 MMP11 MMP12 MMP3 MMP9 MTHFD2 NAT1 NEK2 OASL P3H2 PBK PIK3CA PIK3R3 PLA2G7 PLAT PLAU PLAUR PRLR RAD51 RET RRM2 S100A2 SERPINE1 SIGLEC1 SLC16A1 SLC16A3 SLC1A1 SMARCA4 SPP1 SQLE TGFBR2 TK1 TOP2A TYMS UCK2 UGCG VEGFA
Column: mmc5.xlsx-GC-Unnamed_4; mmc3.xlsx-Gene_sets-Unnamed_3

Genes (243): ACTR2 ADAM12 ADAM19 AGAP1 ANKRD30A ANLN ANP32E APLP2 ARHGAP32 ARNT2 ASPM ATAD2 ATP6V1A AURKA AURKB AZIN1 BCL2A1 BGN BIRC5 BRIP1 BUB1 BUB1B CALD1 CBX2 CCL5 CCNA2 CCNB1 CCNB2 CCT2 CDC20 CDC45 CDC6 CDC7 CDCA3 CDCA5 CDCA8 CDH1 CDH11 CDK1 CDKN3 CENPA CENPE CENPF CENPK CEP55 CHEK1 CKAP5 CLDN3 COL10A1 COL11A1 COL12A1 COL1A1 COL1A2 COL3A1 COL4A6 COL5A1 COL5A2 CREB3L4 CSNK2A1 CST6 CTPS1 CUL2 CXCR4 DAAM1 DBF4 DEPDC1 DESI2 DICER1 DLGAP5 DSP DTL E2F1 E2F8 ECT2 EIF5A EPO EPPK1 ESRP1 ETNK1 EXO1 EZH2 EZR FANCI FEN1 FGFR3 FLVCR1 FN1 FOS FOXA1 FOXM1 GALNT7 GATA3 GCH1 GINS1 GINS2 GJB2 GLUL GPSM2 GREM1 H2AC19 H2BC21 H3C2 HAPLN1 HJURP HMGCR HMOX1 INHBA IQGAP3 IRF6 ITGA6 ITGB1 ITGB4 KCTD15 KDELR2 KIF11 KIF14 KIF15 KIF18A KIF18B KIF20A KIF23 KIF2C KIF4A KIFC1 KNL1 KPNA2 LAGE3 LAMA3 LAMB3 LAMC2 LEF1 LEPR LGALS8 LMNB1 MAD2L1 MAP7 MAX MCM10 MCM2 MCM4 MIEN1 MKI67 MSI2 MTFR2 MTHFD2 MYB MYBL1 NCAPG NDC80 NDUFAF6 NEK2 NFYB NSD2 NUF2 NUSAP1 OIP5 ORC6 PAQR4 PARD6B PCNA PIK3CA PITX1 PKMYT1 PLAU PLAUR PLK4 PODXL2 POSTN PRC1 PRLR PRPF3 PRR11 PRRC2C PSIP1 PSRC1 PTBP3 PTTG1 RABIF RACGAP1 RAD21 RAD51 RAD51AP1 RASA1 RBM47 RET RIGI RMI1 RRM2 RUNX2 SACK1D SELENOI SERHL2 SFN SIX1 SLC16A1 SLC38A1 SLC7A5 SMARCA4 SMC4 SOX11 SPAG5 SPC25 SQLE SRD5A3 SRGN STAT1 TACC3 TBC1D31 TBL1XR1 TDO2 TEAD4 TFAP2A TFAP2B TFEC TGFBR2 THBS1 TIMM23 TK1 TLCD1 TLK2 TMEM70 TNFRSF12A TOP2A TPM2 TPX2 TRIM59 TRIP13 TRPS1 TTK TYMS UBE2C UBE2S UBE2T UCK2 UGCG USP34 VCAN VEGFA VMP1 YKT6 ZBED2 ZWILCH ZWINT
Column: mmc5.xlsx-GC-Unnamed_6; mmc3.xlsx-Gene_sets-Unnamed_4

Genes (108): ABHD17C ABRACL ADAM8 ADAMDEC1 AGR2 ANKRD22 APOBEC3B ASPN BAIAP2L1 BAIAP3 BMP8A BPNT1 BRINP3 CALU CAPN13 CCN4 CCNE2 CCNG2 CD24 CDC42SE1 CDCA7 CEACAM6 CENPU CERS6 CKAP2 CLCA2 CLEC7A COA1 COXFA4L3 CST1 CXCL11 CXCL9 DBNDD1 DPP3 E2F5 EPSTI1 ERMP1 ERP27 FAP FCGR3B FNDC1 GAS2L3 GPR160 GRB7 GTSE1 H2BC12 H2BC5 H2BC9 H3C10 HACD3 HK3 HLA-DQA1 HMGB3 HMMR HOXB7 IFI44L IFI6 IL1RAP IL1RN ITGB6 JPT1 KMO LAD1 LAPTM4B LRRC15 MELK MFAP2 MFAP5 MICAL2 MSR1 MYO6 NCEH1 NECTIN2 NREP OAS2 OAS3 OLR1 PACC1 PCLAF PIMREG PLEKHF2 PLPP2 PLPP4 PNKD PREPL QPRT RGS20 RNFT2 RSAD2 SAP30 SDR16C5 SERINC2 SERPINB7 SH3BGRL SHCBP1 SLC52A2 SPAG1 SSX2IP ST6GALNAC2 STX3 SULF1 TGM2 TMEM97 TOB1 TROAP UBD VSTM2L ZNF12
Column: mmc5.xlsx-GC-Unnamed_8; mmc3.xlsx-Gene_sets-Unnamed_5

Genes (91): ABCC8 ACSM1 AFF3 AGR2 ANKRD30A C2CD4B C4B CA12 CAPN13 CDSN CFAP61 CLGN CYP2A7 CYP2B6 CYP4B1 DCDC2 DHRS2 DNAAF8 DNAH5 DNAI7 DPP10 DUSP1 DYNLRB2 EDN2 ERBB4 ETNK2 EYA4 FABP6 FAM81B FBLL1 FLT3 FMO5 FOS FOXA1 FOXJ1 FSIP1 GLRA3 GLYATL1 GP2 GREB1 HGD HMGCS2 HPGD HPN HSPA2 KLK12 LRG1 MAPT MLPH MPV17L MUC1 MYBPC1 NAT1 NAT2 PGC PGR PHYHD1 PLK5 PON3 PRODH PTPRT PWWP3B RAET1E RIIAD1 RRAD SCGB1D1 SCGB1D2 SCUBE2 SDR16C5 SEMA3E SERHL2 SERPINA3 SLC1A1 SLC26A3 SLC27A2 SLC44A4 SP5 SRARP STC2 SYNPO2L SYTL5 TCIM TFAP2B TMC5 TRIM58 UPP1 UTS2 VSTM2L WLS ZBTB16 ZNF229
Column: mmc1.xlsx-DEG-Supplementary_Table_1_List_of_differentially_expressed_genes_in_each_dataset

Genes (112): AARD ACTL8 ADGRG2 AKAP12 ALAS2 ART3 ATP11A ATXN3L B3GNT3 BMP7 C10orf90 C11orf86 C1orf94 CA6 CABP7 CALML5 CAVIN2 CCDC144A CCDC66 CCL14 CCL28 CD86 CELF4 CGB1 CHRDL2 CKMT1A CMTM5 CNTNAP3B CSN3 DMD DPYSL4 ELF5 EPHB1 ERICH5 FAM193B FAM216B FAM3D FAT2 FOLR1 FOLR3 FOXD1 GABRP GSTT1 HBA1 HBA2 HBB HBD HBG1 HOXC12 HSPB8 ID4 INAVA KCNH2 KCNS1 KLK5 KLK6 KLK7 KRT1 KRTDAP LALBA LCN2 LGALS7 LGALS7B LRP8 LRRC2 LYZL2 MALL MAPK4 MMP3 MNX1 MUC16 NANOS1 NAV2 NDP NOS1 OLIG1 PIK3R5 PLCB2 PPM1F PPP6R1 PRAME PROM1 PTCHD1 PTPRZ1 RBM22 RGMA RHCG ROPN1 RPA4 RPRML S100P SFRP1 SLC10A1 SLC27A6 SLC51B SLC6A2 SLC7A5 SOSTDC1 SOX10 SOX11 SP100 SPNS2 SPRR1A TF TM4SF4 TP53TG3 TRPM6 UGT8 VPS18 WDR33 ZCCHC13 ZNF595
Column: mmc1.xlsx-DEG-Unnamed_1

Genes (673): ABCB4 ABCC4 ABHD3 ACAN ACTN2 ADAM12 ADAM19 ADAM8 ADAMDEC1 ADAMTS12 ADAMTS14 ADAMTS16 ADAMTS4 ADAMTS6 ADAMTSL2 ADCY1 ADCY7 ADM2 ADORA2A AEBP1 AHNAK2 AIM2 ALDH1L2 ANGPT2 ANKRD24 ANLN APOBEC3A APOC1 APOC2 AQP9 ARHGAP11A ARHGDIG ARHGEF39 ARMC3 ARPC1B ARV1 ASAP1 ASF1B ASPM ASPN ATAD2 ATAD5 ATP6V0D2 ATXN3L AUNIP AURKA AURKB B4GALNT1 BCAT1 BCO1 BEND6 BGN BIRC5 BLM BMP1 BMP8A BMP8B BRCA2 BRI3BP BRIP1 BST2 BUB1 BUB1B C1QTNF3 C1QTNF6 C2 C3orf80 C5AR1 CA9 CADPS CALCA CALHM5 CAMK1D CAPN15 CATSPER1 CATSPERQ CCDC150 CCDC78 CCL11 CCL18 CCL26 CCL7 CCN4 CCNA2 CCNB1 CCNB2 CCNE1 CCNE2 CCNF CCNYL1 CCR7 CCR8 CD109 CD163 CD177 CD276 CD68 CD70 CD80 CD84 CDC20 CDC25A CDC25C CDC45 CDC6 CDCA2 CDCA3 CDCA5 CDCA8 CDCP1 CDH15 CDH16 CDH24 CDK1 CDK12 CDKN2A CDKN2B CDKN3 CDX2 CEACAM6 CEMIP CEND1 CENPA CENPE CENPF CENPI CENPK CENPL CENPM CENPN CENPO CENPU CEP170B CEP295NL CEP55 CHAC2 CHEK1 CHST11 CHST6 CIT CKAP2 CKAP2L CLCN5 CLDN14 CLEC5A CLEC7A CLSPN CNTNAP2 COL10A1 COL11A1 COL12A1 COL1A1 COL1A2 COL22A1 COL3A1 COL4A1 COL5A1 COL5A2 COL6A3 COL8A1 COMP COTL1 COXFA4L2 CREB3L3 CRIP1 CRYBA2 CRYBG2 CST1 CST2 CTHRC1 CXCL10 CXCL11 CXCL9 CYP2F1 DAPK1 DCBLD1 DCSTAMP DEPDC1 DEPDC1B DERL1 DIAPH3 DLGAP5 DLX1 DMD DMRT3 DNA2 DNAH11 DNAH3 DNAJA4 DNAJC5B DONSON DPEP1 DPYSL3 DQX1 DTL DYSF E2F1 E2F2 E2F7 E2F8 ECM1 ECT2 EIF3C ELMO2 EME1 ENTHD1 EPO EPSTI1 EPYC ERAP2 ERCC6L ERO1A ESCO2 ESM1 EXO1 EZH2 FABP6 FADS2 FAM111B FANCA FANCI FAP FBN2 FCGR3A FCGR3B FCRL3 FEN1 FGF18 FLVCR1 FMR1NB FN1 FNDC1 FOXD4 FOXM1 FPR3 GABRD GAGE7 GARIN1B GAS2L3 GBP4 GBP5 GEN1 GINS1 GINS3 GINS4 GJA5 GJB2 GNGT1 GPA33 GPC6 GPR141 GPR158 GPR19 GPR26 GPR4 GPRC5A GPRIN1 GPSM2 GREM1 GSDMC GTSE1 GTSF1 GUCY1A2 GZMB H1-5 H2AC11 H2AC16 H2AC17 H2BC11 H2BC3 H3C10 H3C14 H3C15 H3C2 H3C7 H3C8 H4C1 H4C6 HAPLN1 HASPIN HAVCR2 HECTD4 HELLS HHIPL2 HJURP HK3 HMGB3 HMMR HMOX1 HNRNPU HOXB13 HOXB5 HOXB6 HOXB7 HOXB9 HOXC13 HPSE HS3ST3A1 HS6ST3 HSD17B6 HTR2B HTRA3 HTRA4 IBSP IDO1 IFI27 IFI30 IFI44 IFI44L IFI6 IFIT1 IFIT3 IGF2BP3 IGFBPL1 IKZF3 IL12RB2 IL21 IL21R IL24 IL2RA IL36A IL4I1 INCENP INHBA IQGAP3 ISG15 ITGAX ITPKA IVL JCAD JPT1 KCNJ10 KCNJ6 KDELR2 KDELR3 KIF11 KIF14 KIF15 KIF18A KIF18B KIF20A KIF21A KIF23 KIF24 KIF26B KIF2C KIF4A KIFC1 KLF17 KMO KNL1 KPNA2 KREMEN2 KRT37 KRTAP4-2 L1CAM LAIR2 LAMP3 LAX1 LGI2 LHX2 LILRA5 LILRB3 LINGO1 LMNB1 LOX LPCAT1 LRP8 LRR1 LRRC15 LRRC3 LRTM2 LTA LTBP1 LY6H LYPD1 LYZ MAD2L1 MCM10 MCM4 MELK MFAP2 MFAP5 MICAL2 MKI67 MKRN3 MMP1 MMP11 MMP12 MMP13 MMP9 MND1 MSC MSR1 MTFR1 MTFR2 MX1 MX2 MYBL1 MYBL2 MYL4 MYLK2 MYO10 MYO7A MYORG NCAPG NCAPH NCF2 NDC80 NEIL3 NEK2 NETO1 NEU4 NID2 NINJ2 NLRC5 NOL4L NOX4 NOX5 NPL NPR3 NPTX2 NRP2 NSD2 NSG2 NTAQ1 NTM NTSR2 NUF2 NUSAP1 NXPH4 OAS1 OAS2 OAS3 OASL ODAPH OIP5 OLFML2B OLR1 ONECUT2 OR4N4 OR51E1 ORC6 P2RY6 P4HA3 PACSIN1 PADI4 PANK1 PAQR4 PARP14 PARPBP PAX6 PAX7 PBK PCDH12 PCDH17 PCLAF PCSK1 PDE4DIP PGK1 PGP PIF1 PIK3R5 PIMREG PITX1 PKD2L1 PKLR PKMYT1 PLA1A PLAC1 PLAUR PLK1 PLK4 PLOD2 PLPP4 PLXNA2 PMCH PMEPA1 PNCK POC1A POLQ POP1 POSTN PPEF1 PPP2R2C PRC1 PRG4 PROC PRR11 PSG8 PTGIR PTPRD PTPRN2 PTTG1 PTTG2 PXDN PXDNL RAB31 RACGAP1 RAD51 RAD51AP1 RAD54L RDM1 RECQL4 RGS20 RGS4 RMI2 RNASE2 RNASE3 RNF213 RNFT2 ROBO2 RPL38 RRM2 RSAD2 RSPH10B RTKN2 RUMY4 RUNX2 S100P SACK1D SALL4 SAMD14 SAMD9 SAMSN1 SBF2 SCD SCT SCUBE3 SDC1 SDS SEC61A2 SECTM1 SELL SEMA5B SERPINH1 SFRP2 SGIP1 SGO1 SHCBP1 SHISAL1 SIGLEC1 SIM2 SIN3B SIRPB2 SIX1 SIX4 SKA1 SKA3 SLAMF8 SLC10A1 SLC11A1 SLC16A3 SLC1A3 SLC22A31 SLC24A2 SLC25A19 SLC2A5 SLC2A6 SLC37A2 SLC50A1 SLC6A9 SLC7A5 SLC7A6 SLN SMC1B SMC4 SMCO2 SNX10 SOX11 SPAG1 SPAG5 SPANXA1 SPANXD SPARC SPC24 SPC25 SPECC1 SPINK4 SPOCD1 SPOCK1 SPP1 SQLE SRCIN1 STAT1 STIL STX1A SULF1 SUSD5 SYNDIG1 SYNJ2 SYT11 TACC3 TANC2 TAP1 TAS2R50 TCF19 TDO2 TEDC2 TENM4 TEX19 TFEC TGM2 THBS2 THPO TICRR TIGIT TIMD4 TIMELESS TINCR TIPE1 TK1 TLR8 TM4SF19 TMCC2 TMEM217 TMEM270 TMEM92 TNFAIP6 TNFRSF9 TNFSF13B TNFSF4 TONSL TOP2A TPM3 TPX2 TREM1 TRIM15 TRIM59 TRIML2 TRIP13 TRMU TROAP TTK TTLL12 TUBA1C TUBB3 TUBB4A TYMP TYMS UBAP2L UBE2S UBE2T UCHL1 UGGT1 UHRF1 UNC5B UPP1 VANGL1 VAV2 VCAN VEGFA VSTM2L WDR62 WFDC1 WNT2 WNT7B XG XKRX XRCC2 YWHAZ ZBED2 ZBTB32 ZC3H12D ZDHHC16 ZDHHC21 ZG16 ZNF367 ZNF587 ZNF680 ZNF695 ZP1 ZWINT
Column: mmc1.xlsx-DEG-Unnamed_2

Genes (1158): AASS ABCA5 ABCA6 ABCA8 ABCA9 ABCB1 ABCC8 ABCG2 ABTB3 ACADS ACAP1 ACKR1 ACSM1 ACSM3 ACTA2 ACTG2 ACVR1C ADAM22 ADAM32 ADAMTS1 ADAMTS18 ADAMTS5 ADAMTS8 ADAMTS9 ADGRB3 ADGRL3 ADH1A ADH1B ADH1C ADH4 ADHFE1 ADIPOQ ADPRM AFAP1L2 AFP AGBL2 AGTR1 AK5 AKAP19 ALB ALDH1A1 ALDH1A2 ALDH1A3 ALDH1L1 ALDH3A1 ALDH7A1 ALKAL2 ALOX15B ALPK2 AMDHD1 AMIGO2 AMPD1 AMT ANGPTL1 ANGPTL7 ANGPTL8 ANKAR ANKMY1 ANKRD2 ANKRD29 ANKRD35 ANKRD65 ANO1 ANPEP ANXA1 ANXA3 AOX1 AP3B2 APBA1 APCDD1 APCDD1L APOD APOLD1 APOM AQP1 AQP5 AQP7 ARC AREG ARHGAP20 ARHGAP24 ARHGAP36 ARHGAP6 ARHGEF28 ARHGEF37 ARHGEF4 ARID5A ARID5B ARL4A ARRDC3 ASPA ASTN1 ASXL3 ATF3 ATOH8 ATP13A4 ATP13A5 ATP1A2 ATP1B2 ATP4A ATP6V1B1 ATRNL1 AVPR2 AZGP1 B3GALT1 B3GAT1 BACH2 BARX2 BBOX1 BCL11A BCL2 BCL2L10 BCLAF1 BDH2 BDNF BEGAIN BEND5 BEX1 BEX2 BEX5 BHLHE41 BMP5 BMP7 BNC1 BOC BRINP1 BTG2 BTNL9 C10orf90 C16orf86 C16orf89 C1QL1 C1QTNF4 C1QTNF7 C1orf21 C1orf226 C4BPA C4BPB C5 C8orf88 CA11 CA3 CA4 CA6 CAB39L CABCOCO1 CACNA1G CACNB4 CALCR CAMK2B CAMTA1 CAPN11 CAPN6 CAPS2 CAPZA3 CARD18 CARF CAV1 CAV2 CAV3 CAVIN2 CBX7 CCBE1 CCDC110 CCDC148 CCDC158 CCDC178 CCDC8 CCDC85A CCL14 CCL28 CCN1 CCN6 CCSER1 CCT6B CD1C CD200 CD300LG CD69 CDC14A CDH12 CDH19 CDH22 CDH23 CDH4 CDKL2 CDKN1C CDO1 CEP126 CFAP210 CFAP300 CFAP69 CFAP70 CFAP91 CFD CFL2 CFTR CGNL1 CH25H CHI3L1 CHI3L2 CHL1 CHPT1 CHRDL1 CHRM3 CHST9 CIDEA CIMAP1C CIMAP3 CIMIP6 CIRBP CITED1 CITED4 CKMT2 CLCA4 CLDN10 CLDN11 CLDN19 CLDN5 CLDN8 CLDND2 CLEC3B CLEC4G CLIP4 CLTRN CLUL1 CLXN CMA1 CMTM5 CMTM7 CMYA5 CNN1 CNTD1 CNTFR CNTN2 CNTNAP3 CNTNAP3B COL14A1 COL17A1 COL2A1 COL4A6 COL6A6 COLGALT2 COMMD6 COX7A1 CPA1 CPA6 CPAMD8 CPED1 CPS1 CRABP1 CRACR2A CRCT1 CREB5 CRIM1 CRISPLD1 CRTAC1 CRYAB CRYBB2 CSN1S1 CSN2 CSN3 CSRNP1 CSRNP3 CSRP1 CSTA CTSG CTTNBP2 CUX2 CX3CL1 CX3CR1 CXCL1 CXCL12 CXCL2 CXCL3 CXCL6 CYP24A1 CYP26A1 CYP39A1 CYP4F11 CYP4F22 CYYR1 DACT2 DAPL1 DCD DCDC2 DCLK1 DCX DDIT4L DEFB1 DENND2A DIRAS3 DKK2 DKK3 DLEC1 DLG2 DLK1 DLK2 DMD DMKN DMRT2 DMRTC1 DNAI7 DNAJC18 DNASE1L3 DNER DPF3 DPP6 DPT DRC11 DRC3 DSC1 DSC3 DSCAML1 DSG1 DSG3 DST DUSP1 DUSP2 DUSP4 DUSP6 DYNC1I1 DZANK1 ECE2 ECEL1 ECPAS ECRG4 EDN1 EDN3 EDNRB EFCAB6 EFHC1 EFNB3 EGF EGFLAM EGR1 EGR2 EGR3 ELF5 EMCN EMP1 ENPP6 ENTREP1 EPHB1 EPHX2 ERAP1 ERBB4 ERC2 EREG ERICH5 ERMAP ESRRB ESRRG ETNPPL ETV1 ETV3L ETV4 ETV5 EVA1C EXTL1 EYA2 F10 FABP4 FAM107A FAM117A FAM181B FAM184A FAM3B FAM3D FAM47E FAM81B FAT2 FAXDC2 FBLL1 FBXL22 FBXO2 FBXO32 FCER1A FCGBP FGF1 FGF2 FGF7 FGF9 FGFBP1 FGFBP2 FGFBP3 FGFR1 FGFR2 FGL1 FHOD3 FKBP1B FLRT2 FLT3 FMO2 FOLH1 FOLR1 FOLR3 FOS FOSB FOXC1 FOXE1 FOXI1 FOXP2 FREM1 FRMPD2 FRRS1L FRZB FTMT FTO FXYD1 FXYD6 FYB2 FZD10 FZD7 G0S2 GABRP GAL3ST1 GALNT16 GALNT8 GAS2 GDF10 GEM GFAP GFRA2 GGT7 GGTA1 GHR GIPC2 GJC3 GLI1 GLIPR1L2 GLRA3 GLS2 GLT1D1 GLYATL2 GNAO1 GNG7 GNMT GOLGA6C GPC3 GPCPD1 GPIHBP1 GPM6A GPM6B GPR88 GPRASP1 GPRASP2 GPRC5B GPX2 GRAMD1C GRAMD2B GREM2 GRIA3 GRIA4 GRIK1 GRIP2 GRP GRPR GSTA1 GSTA2 GSTA5 GSTM2 GSTM3 GSTM5 GSTO2 GSTT1 HAPLN4 HAS3 HBEGF HCAR1 HDAC5 HEPACAM HEPACAM2 HEY2 HGF HLF HMGCLL1 HNF1A HOGA1 HOXA2 HOXA3 HOXA4 HOXA5 HOXA7 HOXA9 HPSE2 HRCT1 HS3ST4 HS6ST2 HSD11B1L HSD3B1 HSPB2 HSPB7 HTR2A HYCC1 ID4 IER2 IFFO2 IFNLR1 IFT57 IGF1 IGF2 IGFBP1 IGFBP6 IGH IGSF1 IGSF10 IGSF22 IGSF9B IL17B IL17RD IL20RA IL22RA1 IL22RA2 IL27 IL33 IL34 IL6 INHBB INMT IP6K2 IQCN IQUB IRS1 IRS2 IRX1 IRX2 IRX4 ISM1 ITGA7 ITGB8 ITIH2 ITIH3 ITIH5 ITM2A ITPR1 ITPRIPL1 JAM2 JAM3 JCHAIN JPH2 JUN JUNB KANK1 KCNA1 KCNB1 KCNC1 KCNC2 KCNE1 KCNH8 KCNIP2 KCNJ16 KCNK17 KCNK2 KCNMA1 KCNMB1 KCNMB2 KCNN4 KCNS1 KCTD14 KCTD4 KIAA0408 KIAA1755 KIF5A KIF5C KIT KL KLF15 KLF5 KLF6 KLF8 KLHDC1 KLHL13 KLHL29 KLK1 KLK10 KLK11 KLK13 KLK5 KLK6 KLK7 KLK8 KRABD1 KRT13 KRT14 KRT15 KRT16 KRT17 KRT222 KRT32 KRT5 KRT6A KRT6B KRT6C KRTAP19-1 KRTAP5-8 KY L3MBTL1 L3MBTL4 LALBA LAMA1 LAMA2 LAMA3 LAMB3 LAMC3 LARP6 LAYN LCA5 LCN6 LDHD LEPR LETMD1 LGALS7 LGALS7B LGR4 LGR6 LIF LIFR LIPE LMF1 LOC728392 LOXL4 LPAR3 LPAR4 LRAT LRFN5 LRP2 LRRC38 LRRC3B LRRIQ1 LRRN3 LRRTM2 LURAP1 LUZP2 LY75 LYLDT1 LYPD6 LYVE1 LZTS1 MAB21L1 MAB21L2 MAFF MAGI2 MAMDC2 MAOA MAOB MAP2K6 MAPK4 MATN2 MCAT MCTP2 MDH1B MEIS2 MELTF MEOX1 MEOX2 MFAP4 MFGE8 MGARP MGP MIA MIA2 MICU3 MID1 MME MMP16 MMP7 MMRN1 MOB3B MORN4 MPL MPPED1 MPPED2 MRAP2 MRGPRF MROH2A MT1M MTURN MUC15 MUCL1 MXI1 MYBPC1 MYC MYEOV MYH11 MYL7 MYL9 MYLK MYOC MYOM1 MYOM2 MYOZ2 MYRIP N4BP2L1 NAALADL1 NAP1L2 NAP1L3 NAP1L5 NAV2 NAV3 NBEA NCALD NCOA7 NDRG2 NDUFA10 NECAB1 NEDD4L NES NEUROG2 NFIB NGFR NKAIN2 NKD2 NKX2-1 NLGN1 NLGN4Y NLRP5 NME5 NMNAT3 NOP53 NOS1AP NOSTRIN NOVA1 NPAS3 NPM2 NPTX1 NPY2R NPY5R NR0B1 NR3C2 NR4A1 NR4A2 NR4A3 NRG1 NRG2 NRIP2 NRXN1 NRXN2 NRXN3 NSG1 NTF3 NTF4 NTN4 NTN5 NTRK2 NTRK3 NUB1 NXPE2 OBP2A OCA2 OGN OLA1 OOEP OPRPN OSR1 OXGR1 OXTR P2RY12 P3H2 PAK3 PAK5 PAMR1 PARD6G PCDH18 PCDHB4 PCDHB5 PCLO PCM1 PDE11A PDE1C PDE2A PDE4B PDE5A PDE6B PDE7B PDE8B PDE9A PDGFA PDGFD PDGFRA PDK4 PDLIM3 PDLIM4 PDZRN3 PEBP4 PELI2 PENK PER1 PER2 PER3 PGAP4 PGM5 PGR PHF21B PHLDA1 PHYHD1 PHYHIP PI15 PI16 PIANP PID1 PIGR PIK3C2G PIK3R1 PINLYP PIP PIP5K1B PIWIL4 PJVK PLA2G1B PLA2G4A PLA2R1 PLAT PLB1 PLCB1 PLCD4 PLCH2 PLEKHA4 PLEKHG4 PLEKHH1 PLEKHH2 PLIN1 PLK5 PLLP PLP1 PLPPR1 PLSCR4 PNMA2 PNMA8A PNPLA4 POPDC2 POU2AF3 PPP1R14A PPP1R1A PPP1R36 PPP1R3C PPP2R2B PRNP PROS1 PROX1 PRR4 PRRG3 PRSS12 PRSS36 PRSS50 PRTG PRX PSD2 PTCH1 PTCHD1 PTGDR2 PTGDS PTGFR PTGS2 PTHLH PTN PTPRZ1 PTX3 PYGO1 PYROXD2 RAB7B RAD51B RADX RAI2 RARB RASD1 RASGEF1A RASL12 RASSF10 RASSF6 RASSF9 RBM20 RBM24 RBMS3 RBP4 RBP7 RCAN1 RDH5 RELN RERG RERGL RFLNA RGMA RGN RGS1 RGS2 RGS6 RGS9 RHOJ RHOU RIC3 RMDN2 RND3 RNF128 RNF180 RNF186 RNF39 ROBO3 ROPN1 ROPN1B ROR1 RPL13 RPL15 RPL3 RPL34 RPS15A RPS3A RPS9 RSPO1 RSPO3 RTL3 RTL5 RUNDC3B RUNX1 RUNX1T1 RYR1 RYR3 S100B SAA1 SAA2 SAA4 SAMD13 SAMD5 SBSPON SCARA5 SCGB1D1 SCGB1D2 SCGB2A1 SCGB2A2 SCGB3A1 SCGN SCN2A SCN2B SCN3A SCN4B SCN7A SCN9A SCRG1 SCRN2 SCUBE2 SDK2 SELENOV SELP SEMA3C SEMA3E SEMA3G SEMA5A SEMA6A SEMA6D SERP2 SERPINB5 SEZ6L SFRP1 SFTA2 SGK1 SH3BGRL2 SH3TC2 SHC4 SHF SIK1 SKIDA1 SLAIN1 SLC12A2 SLC14A1 SLC16A12 SLC22A16 SLC22A3 SLC25A27 SLC26A3 SLC26A4 SLC27A6 SLC28A3 SLC2A12 SLC2A4 SLC35F3 SLC35G2 SLC60A1 SLC6A14 SLC7A10 SLC7A4 SLCO1A2 SLITRK5 SMARCD3 SMDT1 SMR3B SMYD1 SNCA SNTG2 SOBP SOCS2 SORBS2 SORCS1 SOSTDC1 SOX10 SOX17 SOX5 SOX8 SPAG8 SPARCL1 SPATA18 SPATA4 SPATA6L SPHKAP SPINK1 SPINK5 SPMIP8 SPRY1 SPRY2 SPTB SRGN SRPX SRSF12 SRSF8 SST SSTR1 ST8SIA1 STAB2 STAC2 STAR STC2 STMN4 STOX1 STOX2 STXBP6 SYN2 SYNM SYNPO2 SYT8 TAC1 TAFA2 TAGLN TAT TBC1D8 TCEAL2 TCEAL7 TCF7 TCIM TCN1 TENM2 TESC TF TFAP2C TFF1 TFPI2 TGFBR3 THNSL2 THRSP TIMP4 TINAGL1 TIPARP TLE2 TM4SF18 TMED6 TMEM100 TMEM108 TMEM130 TMEM132C TMEM163 TMEM178A TMEM18 TMEM213 TMEM220 TMEM232 TMEM237 TMEM238L TMEM255A TMEM26 TMEM47 TMEM61 TMEM71 TMEM98 TMPRSS2 TMPRSS5 TMTC1 TNFSF11 TNMD TNN TNNI2 TNNT3 TNS4 TNXB TP53AIP1 TP53TG3 TP63 TPM1 TPM2 TPO TPPP2 TRABD2B TRIM2 TRIM29 TRIM35 TRIM63 TRIM9 TRMT9B TRNP1 TRO TRPC1 TRPC6 TRPM6 TSHZ2 TSLP TSPAN7 TSPAN8 TTYH1 TUBB2B TUSC3 TWIST2 UGT2B15 UGT2B17 UPK3A USP44 VAT1L VEGFD VIPR1 VIT VSIG10L VSIG2 VSNL1 VSX1 VWDE WHRN WIF1 WLS WNK2 WNT4 WNT5B WNT6 WSCD2 XDH XKR6 YPEL4 YTHDC1 ZBTB16 ZC4H2 ZDBF2 ZDHHC15 ZFP2 ZFP36 ZFP37 ZFR2 ZIK1 ZNF10 ZNF214 ZNF219 ZNF396 ZNF454 ZNF462 ZNF483 ZNF493 ZNF502 ZNF540 ZNF559 ZNF561 ZNF667 ZNF711 ZNF750 ZSWIM5
Column: mmc1.xlsx-DEG-Unnamed_3

Genes (965): ABCC11 ABCC3 ABCC4 ABHD11 ABHD17C ABRACL ACOT7 ACP1 ADA2 ADAM10 ADAM12 ADAM19 ADAM28 ADAM8 ADAMDEC1 ADSS2 AGR2 AIM2 AKIP1 ALCAM ALDH3B2 AMMECR1 AMPD3 ANGEL2 ANK3 ANKRD22 ANKRD30A ANLN ANP32E ANXA9 AP1M2 AP1S2 APLP2 APOBEC3B APOC1 APOC2 APOOL ARFGEF3 ARHGAP32 ARHGAP8 ARNT2 ARSD ASCL2 ASF1B ASPM ATAD2 ATP11B ATP1B1 ATP2A2 ATP2A3 ATP2C2 ATP6V0B ATP8B1 AURKA AURKB AZIN1 B3GALNT1 B3GNT2 B4GALT3 BAG1 BAIAP2L1 BAMBI BARD1 BASP1 BCAS4 BCL11B BCL2A1 BGN BHLHE40 BICDL1 BICDL2 BIK BIRC5 BLM BLNK BNIPL BORA BPNT1 BRINP3 BRIP1 BSPRY BUB1 BUB1B C1orf56 C2CD4A C3orf52 C3orf80 C4A C4B C4orf46 C5orf46 C9orf152 CACNA1D CACNB3 CAMK2N1 CAMSAP3 CANT1 CAPG CAPN13 CAPS CARMIL1 CASK CASP6 CASZ1 CATSPERB CBX2 CBX4 CCDC167 CCN4 CCNA2 CCNB1 CCNB2 CCNE2 CCR5 CCR7 CD2 CD24 CD300LF CD37 CD44 CD48 CD52 CD69 CD72 CD9 CDC20 CDC42SE1 CDC42SE2 CDC45 CDC50B CDC7 CDCA2 CDCA3 CDCA5 CDCA7 CDCA8 CDCP1 CDH1 CDH11 CDH2 CDH3 CDK1 CDK5 CDKN3 CDS1 CDT1 CEACAM1 CEACAM5 CEACAM6 CELSR1 CEMIP CENPA CENPE CENPF CENPK CENPL CENPN CENPU CENPW CEP15 CEP41 CEP43 CEP55 CEP85 CERS6 CFB CGN CHEK1 CHI3L1 CHMP4C CHST1 CHST11 CIP2A CKAP2 CKAP4 CKMT1A CKMT1B CKS2 CLCA2 CLDN3 CLDN4 CLDN7 CLEC7A CLGN CNTNAP2 COA1 COBL COL10A1 COL11A1 COL1A1 COL1A2 COL5A2 COL9A2 COMP CORO2A COXFA4L3 CPD CRABP2 CRACD CREB3L4 CREM CRISP3 CST1 CST6 CTAGE9 CTHRC1 CTPS1 CXADR CXCL10 CXCL11 CXCL13 CXCL17 CXCL8 CXCL9 CXCR4 CYB561 CYP2J2 CYP4Z1 CYP51A1 CYTH2 CYTIP DAPP1 DBF4 DBNDD1 DCAF13 DCTPP1 DDR1 DEGS2 DENND1B DEPDC1 DHCR24 DHCR7 DHRS13 DIAPH3 DIO2 DLG3 DLGAP5 DNAH14 DNAJC10 DNAJC12 DNMT3A DNMT3B DOCK10 DOCK5 DONSON DOP1B DPP3 DPP7 DSP DTL DUSP10 DUSP16 DUSP5 DYNLRB2 E2F3 E2F5 E2F8 ECT2 EDEM1 EFNA3 EFNA4 EGLN3 EHF ELAPOR1 ELF3 ELL3 ELMO3 ELMOD2 EME1 ENAH ENC1 ENPP5 EPB41L5 EPCAM EPN3 EPPK1 EPS8L1 EPSTI1 ERBB2 ERBB3 ERMP1 ERO1A ERP27 ESPN ESRP1 ESRP2 ETNK1 ETV6 EVL EXO1 EZH2 EZR F12 F2RL1 F2RL2 FA2H FAAH2 FAM110A FAM110C FAM174B FAM199X FAM234B FANCD2 FANCI FAP FARP1 FAXC FBN2 FBP1 FBXL16 FBXO28 FCGR1A FCMR FEN1 FGD6 FGFR3 FGFR4 FHDC1 FKBP4 FLVCR1 FMO5 FN1 FOXA1 FOXM1 FUT3 FXYD3 FZD3 G3BP2 GABBR1 GALE GALNT3 GALNT6 GALNT7 GATA3 GBP5 GCAT GCH1 GCNT1 GDF15 GDPD1 GFUS GGCT GGT1 GGT6 GINS1 GINS2 GJB2 GK GLYATL1 GLYATL2 GMFB GNAS GOLM1 GOT2 GPATCH2 GPD2 GPR137B GPR160 GPR171 GPR37 GPR39 GPRC5A GRB7 GREM1 GRHL1 GRHL2 GRP GSR GSTCD GSTO2 GTSE1 GZMB GZMK H1-2 H2AC17 H2AC18 H2AC19 H2AC25 H2AC6 H2AC7 H2AC8 H2AX H2AZ1 H2BC12 H2BC12L H2BC21 H2BC5 H2BC9 H3C10 H3C4 H3C6 H4C11 H4C12 H4C8 HACD3 HELLS HES1 HID1 HJURP HLA-DOB HLA-DPA1 HLA-DQA1 HLA-DQB1 HLA-DRB1 HLA-DRB3 HLA-DRB4 HLA-DRB5 HMGA1 HMGB3 HMGCR HMGN1 HMMR HOMER1 HOOK1 HOPX HOXC10 HOXC13 HS6ST2 HSD17B6 HSPH1 IDH2 IER3 IER3IP1 IFI30 IFI6 IGSF3 IGSF9 IKZF2 IKZF3 IL18 IL1RN IL4I1 IL7R ILDR1 INAVA INHBA INPP4B INTS7 IQGAP3 IRF6 IRF7 IRX5 ISG15 ISG20 ISG20L2 ITGAX ITGB6 ITK JAK3 JPT1 KCNE4 KCNK1 KCTD15 KCTD5 KDM5B KDM7A KIF11 KIF14 KIF15 KIF16B KIF18B KIF20A KIF23 KIF2C KIF4A KIFC2 KLHDC7B KLHL6 KMO KNL1 KNOP1 KPNA2 KRT18 KRT19 KRT7 KRT8 KRT80 KYNU LAD1 LAGE3 LAMP3 LAMP5 LAPTM4B LAPTM5 LCK LEF1 LGALS8 LIG1 LLGL2 LMBR1 LMNB1 LMNB2 LMO7 LPXN LRATD1 LRATD2 LRBA LRG1 LRP8 LRRC1 LRRC15 LRRC59 LRRC8E LSR LTB LY86 LYZ MACC1 MAD2L1 MAGED1 MAGED2 MAL2 MANEAL MAP3K9 MAP7 MAPK13 MARCKSL1 MARVELD2 MARVELD3 MATCAP2 MB MBOAT2 MBOAT7 MCM10 MCM2 MCM4 MCOLN2 MDK MELK METRN MEX3A MEX3D MFAP2 MFSD2A MGAT4A MICAL2 MIEN1 MIF MKI67 MLLT11 MLPH MMEL1 MMP1 MMP11 MMP12 MMP3 MMP9 MND1 MOCOS MOXD1 MPHOSPH6 MPZL2 MREG MRPL13 MRPL42 MS4A1 MSI2 MSMO1 MTFP1 MTFR2 MTHFD2 MTPAP MUC1 MXRA5 MYB MYBL2 MYCL MYEF2 MYO5B MYO6 NAT14 NCAPG NCEH1 NCOR2 NDC1 NDC80 NDUFAF6 NEBL NECTIN2 NEK2 NETO2 NFE2L3 NFYA NHERF1 NHSL3 NIPSNAP1 NKX3-1 NLRC3 NME1 NME7 NPNT NREP NSD2 NUAK2 NUF2 NUP210 NUP50 NUSAP1 NVL NXPH1 OAS2 OASL OAZ3 OCIAD2 OIP5 OLR1 OPN3 ORC6 OSBPL3 OVOL2 PABPC1L PACC1 PAFAH1B3 PAICS PAIP1 PAQR4 PARD6B PAWR PBK PCLAF PCNA PDE4B PDIA4 PDK3 PDSS1 PERP PEX13 PGAP3 PGM2 PGM2L1 PHLDA2 PIK3R2 PIMREG PITX1 PKIB PKM PKP3 PLA2G7 PLAAT4 PLAUR PLEK2 PLEKHA6 PLEKHF2 PLPP2 PLPP4 PLPP5 PLS1 PMAIP1 PNKD PNP POLE2 POSTN PPAT PPIL1 PPIL4 PPM1H PPP2R2C PRC1 PRELID3B PRKCZ PRLR PROM2 PRPS2 PRR11 PRR15 PRR15L PRR5-ARHGAP8 PRSS8 PSD4 PSRC1 PTBP3 PTK6 PTK7 PTTG1 PUSL1 PYCR1 QPRT QSOX1 RAB11FIP1 RAB15 RAB25 RAB26 RAB27A RAB27B RAB2A RAB3D RAB3IP RABEP2 RABIF RACGAP1 RAD51 RAD51AP1 RAD54B RALGPS2 RAP1GAP RARRES1 RASEF RASGRP1 RASL11B RBM47 RBP1 RCAN3 RCC1 RCC2 RECQL4 REEP6 RET RGS1 RGS16 RGS4 RHNO1 RHOF RHOH RHOV RHPN2 RIIAD1 RIT1 RMI1 RMI2 RNASEH2A RNF144B RNF43 RNFT2 ROGDI RORC RPGRIP1L RPL7 RPS24 RPS6KA1 RRM2 RSPH1 RTKN RUMY1 RUMY2 RUMY3 RUMY4 RUNX2 RUVBL1 S100A14 S100A2 S100A7 S100A9 S100P S1PR3 SACK1B SACK1D SACK1H SAMD12 SAP30 SAPCD2 SBK1 SCG5 SCNN1A SCUBE3 SCYL3 SDC1 SDR16C5 SEC23B SEL1L3 SELENOI SELL SEMA4A SEMA4B SEMA4D SERHL2 SERINC2 SERINC4 SERPINE1 SERPINE2 SERTAD4 SEZ6L2 SFN SGO2 SHANK2 SHB SHCBP1 SHISA2 SHROOM3 SIDT1 SINHCAF SIX4 SLAMF8 SLC12A2 SLC12A8 SLC15A2 SLC16A3 SLC16A6 SLC1A4 SLC20A1 SLC2A1 SLC2A10 SLC30A1 SLC30A9 SLC33A2 SLC35A2 SLC35F2 SLC37A1 SLC38A1 SLC39A11 SLC39A4 SLC39A6 SLC44A4 SLC44A5 SLC4A8 SLC50A1 SLC52A2 SLC7A11 SLC7A5 SLC7A8 SLC9A1 SLC9A7 SMARCA4 SMC2 SMC4 SMN1 SMYD3 SNX20 SOCS6 SORD SOX11 SOX4 SOX9 SPA17 SPAG1 SPAG5 SPATA17 SPATS2 SPC25 SPCS3 SPDEF SPINT1 SPINT2 SPP1 SPTSSA SQLE SRD5A1 SRD5A3 SSX2IP ST14 STAP2 STARD10 STAT1 STIL STK26 STMN1 STRBP STX3 STX6 STXBP2 SUCO SULF1 SUSD2 SUV39H2 SVIP SYCP2 SYNE4 SYT17 SYTL1 SYTL2 SYTL5 TACC3 TACSTD2 TANC2 TBC1D30 TBC1D31 TC2N TCIM TDO2 TESMIN TET3 TFAP2A TFAP2B TFEC TFRC TGM2 TIGAR TIMELESS TJP3 TK1 TLCD1 TM9SF3 TMC4 TMC5 TMED3 TMEM125 TMEM132A TMEM154 TMEM45A TMEM45B TMEM51 TMEM54 TMEM63C TMEM79 TMEM97 TMPO TMPRSS3 TMTC4 TNC TNFRSF12A TNPO1 TOB1 TOM1L1 TOP2A TOP6BL TOX3 TP53RK TPD52 TPX2 TRAF3IP3 TRAF4 TREM2 TRIB3 TRIM36 TRIM59 TRIM62 TRIP13 TRPS1 TSC22D1 TSEN54 TSPAN1 TSPAN13 TSPAN5 TTC39A TTC9 TTK TTLL4 TUFT1 TYMS UBD UBE2C UBE2S UBE2T UCK2 UGCG UGGT1 UHRF1 UNC5B UPP1 UQCC2 USP6NL USP9X VAMP8 VAV3 VCAN VDR VMP1 VPS37A WHRN WWC1 XBP1 ZBED4 ZBTB42 ZC3H12D ZDHHC13 ZG16B ZMYND8 ZNF367 ZNF467 ZNF692 ZNF750 ZNF93 ZNRF2 ZWILCH ZWINT ZYG11A
Column: mmc1.xlsx-DEG-Unnamed_4

Paper: PMC6411624 (part 1 of 2)
